Gene lists read by software from the paper's tables and supplementary files (Rummagene). Names were converted to human gene symbols, whatever the organism studied; row order is not kept.

Genes (41): SOD2, KLF7, CFB, MALL, BIK, IFNGR1, CASP4, LAMC1, GSTA2, TMPRSS13, DEFB1, PLA2G10, S100A8, CARD6, CAPN13, HOXA5, ANXA3, IFI44, HOXB2, S100A9, DEFB4A, S100A12, PLA2G2A, INHBA, NTN4, IFI35, TIMP3, GSTA5, ALDH1A3, HSPB8, MUC20, PRR15, S100A7, KLF5, ALDH3B1, TNFAIP2, FBXO32, LTBR, GPX2, GDF15, GLRX
Column: pone.0086486.pdf-1-Gene_symbol; pone.0086486.pdf-3-Gene_symbol

Genes (41): CCNB2, PBK, SKA3, TFF3, ANP32E, YBX2, MKI67, UBE2C, CENPE, AURKB, RAB31, KNL1, PTTG2, CDCA7, KREMEN2, RET, TNNT1, ZNF695, OIP5, CKS1B, SKP2, HMGB2, MGP, PTTG1, BMP7, HMMR, CCNA2, TMEM121, RASIP1, PLK4, E2F2, CENPF, NUSAP1, PLK1, CENPW, CENPA, CRLF1, TOP2A, RHOH, E2F7, CDC25C
Column: pone.0086486.pdf-2-Gene_symbol

Genes (40): TFPI2, ADAMTSL3, GDF15, COL4A6, PF4, H2AC14, CD109, BMP10, HSPA13, EDN2, NCOA7, THBS1, PHACTR2, PCDHB14, PRR15, AGBL2, ITGBL1, S100A2, H4C4, SPRR2E, H4C12, FBXO32, H2BC21, CADM1, TCEA3, ATF3, TMEM150A, GARIN5A, CTSS, PDGFA, PIK3IP1, MED28, GPR87, CTSV, AKAP12, ANXA8L1, CD3E, RDH16, CORO2B, WFDC2
Column: pone.0086486.pdf-4-Gene_symbol

Paper: PMC3904905
